Gene lists read by software from the paper's tables and supplementary files (Rummagene). Names were converted to human gene symbols, whatever the organism studied; row order is not kept.

Genes (19): E2F8, SKP2, CCNA2, JAK2, SLC25A10, RAP1A, AKT3, ID1, BCL2, CDK4, BIRC5, CDKN2B, MDM2, UAP1L1, IRS1, CDCA8, E2F1, E2F2, BIRC2
Column: 12967_2022_3291_MOESM1_ESM.docx-2-Gene
Caption: sections of human prostate cancer tissues and normal prostate tissues were dewaxed by xylene **1**  Additional file 1: Figure S1. The UAP1L1 knockdown cell model was constructed in vitro. Figure S2. The results of diseases and function enrichment and the filtrate of downstream molecules of UAP1L1. Figure S3. The UAP1L1 overexpression, CDCA8 knockdown, and UAP1L1 overexpression as well as CDCA8 knockdown cell models were constructed in vitro. Table S1. The information of antibodies used in western blot and immunohistochemical staining (IHC). Table S2. Target sequences and shRNA sequences used for gene knockdown. Table S3. The primer sequences of genes used for qRT-PCR

Paper: PMC8845250
